Paper: PMC9034387
Gene lists read by software from the paper's tables and supplementary files (Rummagene). Names were converted to human gene symbols, whatever the organism studied; row order is not kept.

Column: mmc2.docx-0-Gene
Genes (16): MED8, POLR1A, LTBP2, CDK1, TSPAN31, CLDN4, SARNP, RNF20, MRTO4, H1-3, SERPINH1, GTF2E2, EDF1, IGFBP7, CD5L, RBM28

Column: mmc2.docx-0-Gene_1
Genes (15): HLA-F, SSRP1, U2AF2, DNAJB12, TMEM230, SMNDC1, ABCB6, SNRPD3, RBM5, DERL1, HNRNPUL2, BCL10, EXOSC1, SMC2, ZC3H18
